Source: Rummagene, which extracts columns of genes from supplementary tables. Genes are given as human symbols even where the study used another organism, and not in the table's order.

Genes (10): QPCT, PTPRH, GTF2H2, SLC20A2, ROR1, GALNT3, BCL9, CAMK2N1, NAB2, CAPN2
Column: 13048_2024_1407_MOESM2_ESM.xlsx-GO-enrich-geneID

Paper: PMC11015649
